Paper: PMC8097994 (part 1 of 2)
Source: Rummagene, which extracts columns of genes from supplementary tables. Genes are given as human symbols even where the study used another organism, and not in the table's order.

Column: 12711_2021_632_MOESM7_ESM.xlsx-TableS6-Unnamed_1
Caption: In total, 58,53**7**  Additional file 7: Table S6. List of porcine genes showing 3 or more multi-allelic SNPs mapping to exonic regions in the set of 120 whole-genome sequences from Asian and European domestic pigs and wild boars
Genes (8): KATNA1, LAMP5, LANCL2, OR5C1, PCDHGA4, PDZD8, SMAD2, WDR74

Column: 12711_2021_Article_632.nxml--Tissue
Caption: account the existence of complementarity between the seed of the miRNA and the porcine **3**  Top significant associations after correction for multiple testing (q-value < 0.1) between miRNA SNPs and the mRNA expression of their potential targets in the gluteus medius (GM) skeletal muscle (N = 89) and liver (N = 87) tissue samples from Duroc pigsGMPAFAH1B2ZYG11BCSNK1G3DDX3XUBE2R2AGO1AGO2SOD2LIVERPPP1CCSDC1SF3A3FSTL1CELF1NAA50ELAVL1
Genes (16): AGO1, AGO2, CELF1, CSNK1G3, DDX3X, ELAVL1, FSTL1, NAA50, PAFAH1B2, PPP1CC, PPP1R3A, SDC1, SF3A3, SOD2, UBE2R2, ZYG11B

Column: 12711_2021_632_MOESM5_ESM.xlsx-TableS4-Table_S4_Set_of_primers_used_for_the_qPCR_quantification_of_three_mRNAs_putatively_targeted_by_ssc-miR-326
Caption: levels of three of the mRNA transcripts among the most significantly associated with ssc-miR-326 rs3191**5**  Additional file 5: Table S4. Set of primers used for the qPCR quantification of three mRNAs putatively targeted by ssc-miR-326
Genes (5): ACTB, CFLAR, PPP1CC, SF3A3, TBP

Column: 12711_2021_632_MOESM11_ESM.xlsx-TableS10_GM-Unnamed_2
Caption: levels of mRNAs predicted to be miRNA targets (Table 3 and see Additional file **11**)  Additional file 11: Table S10. Association analyses between SNPs in miRNA genes and the mRNA levels of their predicted targets in the gluteus medius (GM) skeletal muscle and liver tissues of Lipgen pigs
Genes (537): ABCF1, ABHD13, ABI2, ABL2, ACACA, ACOX3, ACP2, ACSL4, ACTR2, ACTR3, ACVR1B, ACVR2A, ADNP2, AFAP1, AFF4, AGO4, AGT, AIP, AKAP10, AKAP5, AKT3, ALCAM, AMMECR1L, AMOT, AMOTL1, ANKRD12, ANKRD28, AP2B1, APP, AREL1, ARFGAP3, ARFGEF2, ARHGAP12, ARHGAP18, ARHGAP35, ARHGAP5, ARHGDIA, ARID2, ARL8B, ARMCX2, ARPC1B, ARRDC4, ASB1, ASH1L, ASXL1, ASXL2, ATF6, ATP13A3, ATP6V1A, ATP6V1G1, ATXN7L3, AXIN2, B3GNT2, B4GALT1, BAZ2A, BCAP29, BCL7A, BFAR, BRWD1, BSDC1, BTAF1, BTBD9, BTRC, BUB3, C11orf58, C5orf24, C6orf120, C6orf89, CAB39, CACNA2D1, CACUL1, CALM1, CALU, CAMTA1, CAMTA2, CAPRIN1, CAPZA2, CASK, CBFB, CBX5, CBX6, CC2D1B, CCNC, CCNT1, CCNT2, CCT4, CD151, CD164, CD2AP, CDC27, CDC37L1, CDC50A, CDC7, CDH1, CDK17, CDS2, CDV3, CELF1, CEP83, CFLAR, CGGBP1, CHD3, CHD6, CHD7, CHORDC1, CHPT1, CLASP1, CLCN3, CLCN4, CLCN5, CLNS1A, CNIH1, CNOT4, CNOT6L, COL12A1, COMT, COPS7A, COPS7B, CPD, CPEB2, CPSF7, CRIM1, CRK, CRKL, CSDE1, CSNK1A1, CTNNB1, CTSA, CUL2, CUX1, CYLD, CYP26B1, DCAF10, DCAF7, DCLK1, DCP1A, DCP2, DCTN4, DCTN5, DDAH1, DDX17, DDX3X, DESI1, DHX15, DHX33, DLD, DNAJB4, DNAJC10, DNAJC16, DTNA, DYNC1LI2, DYNLL2, DYRK1B, DYRK2, E2F3, ECHDC1, EDC3, EEF1D, EGLN1, EIF2AK2, EIF2B5, EIF3A, EIF4EBP2, EIF4G1, ELL, ELL2, ELMO2, EMC2, ENAH, ENSA, ENTPD4, ENTPD5, ENTPD6, EPC1, ETNK1, FAM204A, FAM217B, FASN, FASTK, FBXO21, FBXO3, FBXW7, FGF2, FNDC3A, FNDC3B, FOXK1, FRMD4B, FYCO1, FZD6, GALNT1, GALNT11, GALNT2, GALNT7, GATAD2A, GDI2, GEMIN4, GGA2, GLG1, GNA12, GNAI3, GOLGA1, GOLT1B, GOSR1, GPAM, GRB2, GUCD1, HAPSTR1, HDGF, HECTD4, HELZ, HIPK1, HNRNPA2B1, HNRNPLL, HNRNPU, HOXA10, HSDL2, HSP90AB1, HSPG2, ILF3, IPO7, IPO8, IRF2BP2, IRGQ, ISOC1, IST1, ITPR1, IVNS1ABP, JARID2, KANK1, KATNAL1, KATNBL1, KCTD10, KDSR, KHNYN, KIF1B, KIF1C, KIF21A, KIF2A, KIF5A, KIF5B, KIFAP3, KLHL15, KLHL28, KLHL9, KMT2C, KPNA1, KPNB1, KTN1, LAMC2, LAMP2, LATS1, LATS2, LENG8, LMAN2L, LRBA, LRIG1, LRIG2, LRPPRC, LRRK1, LYPLA2, MAP1A, MAP2K1, MAP3K7, MAPK8, MAPK9, MAST4, MAX, MBIP, MBNL2, MBP, MCL1, MDN1, MED13, MIDEAS, MIPOL1, MLLT6, MNT, MON2, MORF4L2, MRPS25, MSL1, MTFR1L, MTMR2, MTMR3, MTMR4, MYADM, MYBL1, MYL12A, MYO19, MYO5A, N4BP1, NAA25, NAPG, NCLN, NCOR2, NECAP1, NF1, NFATC3, NHLRC2, NIN, NKAP, NOL4L, NONO, NOTCH2, NPEPPS, NPLOC4, NPM1, NR2C2, NRBP1, NSF, NUCKS1, NUP50, OGT, OMA1, OTUB1, OTUD3, OTUD4, PABPN1, PAFAH1B1, PAFAH1B2, PAFAH2, PAG1, PAK2, PAPPA, PAQR3, PBX3, PCGF5, PCMT1, PDCD4, PDIA6, PDP1, PDP2, PDRG1, PDZD8, PEG10, PGM2L1, PHF3, PHKA1, PIAS1, PIAS2, PIGB, PIGO, PISD, PKN2, PLEKHA1, PLEKHA5, PLSCR4, PMP22, PNISR, PNP, POLR2B, POLR2D, POPDC1, PPFIBP2, PPIF, PPIG, PPIL2, PPM1A, PPM1D, PPP1R11, PPP1R21, PPP2R1A, PPP2R1B, PPP6C, PPT2, PRDM4, PRKAB2, PRKAR2A, PRRC2B, PRRC2C, PSAT1, PTPN3, PTPN4, PTTG1IP, PXYLP1, QKI, RAB10, RAB11A, RAB11FIP2, RAN, RANBP6, RAP2A, RAPGEF2, RASGEF1B, RBM22, RBM25, RBM6, RBPJ, RC3H2, RECQL, REEP5, REST, RFK, RFX3, RGS5, RHBDD1, RHOBTB3, RIC1, RICTOR, RNF138, RNF144B, RNF149, RNF187, RNF217, RNMT, RORA, RPRD1B, RPS6KA3, RPUSD4, RRAGA, RRAGD, RSBN1, RTN4, SAMD8, SAR1B, SCAMP4, SCARB2, SCD, SEC22C, SENP5, SERINC3, SESN1, SESTD1, SGK1, SGPL1, SH3BGRL2, SH3BP5L, SKIL, SLC20A2, SLC25A39, SLC30A7, SLC31A1, SLC35G1, SLC38A9, SLC39A10, SLC39A14, SLC44A1, SLC4A7, SLC5A3, SLC7A2, SMAD2, SMYD5, SNRK, SNX16, SOCS6, SON, SPCS3, SPEN, SPRED1, SRPK1, STAU1, STK38, STOM, STT3A, STXBP3, STYX, SUCO, SYNJ1, SZRD1, TAOK1, TAOK2, TBC1D13, TBC1D20, TBPL1, TCF12, THTPA, TLK1, TMBIM6, TMCC1, TMED7, TMEM100, TMEM115, TMEM127, TMEM245, TMEM87A, TMEM87B, TMOD3, TMTC4, TNFAIP1, TNPO1, TNPO3, TP53INP1, TRAM1, TRIM2, TRIM44, TSC22D1, TSPAN3, TTC14, TTC39B, TXNRD1, U2SURP, UBAP1, UBE2D3, UBE2R2, UBE3A, UBE4A, UBE4B, UBFD1, UBR3, UHMK1, URB2, USO1, USP11, USP14, USP19, USP25, UST, VAMP7, VCP, VDAC3, VEGFA, VEZT, VMA12, VTA1, WDR82, WEE1, WIPI2, XPC, XPO1, XPO7, YAP1, YRDC, YTHDC1, ZBTB34, ZBTB46, ZC3HC1, ZCCHC2, ZHX1, ZMAT3, ZMPSTE24, ZNF207, ZNF277, ZNF326, ZNF592, ZNF622, ZNRF2, ZNRF3

Column: 12711_2021_632_MOESM11_ESM.xlsx-TableS10_GM-Unnamed_11
Genes (422): ACTN2, ADAM10, ADAMTS9, ADD3, ADNP, AGO1, AGO2, AKIRIN1, ANKFY1, ANKHD1, ANKRD44, ANKRD50, ANKRD52, AP1G1, AP3M1, ARHGAP5, ARK2N, ARL6IP1, ARMC8, ARPP21, ASAP1, ASF1A, ASH1L, ASXL1, ATF4, ATMIN, ATP11B, ATP13A3, ATP6V1B2, ATP6V1C1, ATP6V1E1, ATP8A1, ATR, ATXN1, AUH, AZI2, AZIN1, B3GALNT1, B4GALT5, BCAP29, BCLAF1, BLTP1, BNIP2, BNIP3L, BRWD1, BTAF1, BTBD7, BZW2, C5orf15, C6orf62, CA2, CAB39, CACUL1, CACYBP, CAMTA1, CAPRIN1, CBL, CBX5, CCAR1, CCDC186, CCDC6, CCNG1, CCNL1, CCNT2, CDIP1, CDK13, CDK17, CDS2, CELF2, CEP44, CFL2, CGGBP1, CHD7, CIPC, CKAP5, CLCN3, CLK4, CLOCK, CNOT1, CNOT8, COL1A1, CORO1C, CPEB4, CPOX, CRIM1, CRLF3, CSE1L, CSNK1G3, CSTF2T, CUL3, CXCL12, DAB2, DCBLD2, DCLK1, DCP2, DDX3X, DHX15, DHX9, DMXL2, DNAJB14, DNAJC6, DTNA, DUSP5, DYNC2LI1, DYRK1A, EGFR, EI24, EIF1AD, EIF4EBP2, EPAS1, EPB41L3, EPS15, ERH, ESR1, ETNK1, EXOC8, FAF2, FAM199X, FASN, FBXL4, FERMT2, FOSB, FOXK1, FRZB, G2E3, GCC2, GCLM, GHITM, GJA1, GLS, GLYR1, GMPS, GNPDA1, GOLM1, GPBP1, GSK3B, GULP1, GXYLT1, HAPSTR1, HBS1L, HDAC2, HDAC7, HEBP1, HIF1AN, HMGB2, HMGCS1, HNRNPR, HNRNPU, HSP90B1, HSPA12A, IL6R, IL6ST, INPP5A, INSIG2, IPO5, ITGA6, ITGAV, ITGB1, ITGB8, ITSN1, IVD, IWS1, JADE3, JARID2, JMJD1C, KIF1B, KLF10, KLF3, KLF5, KLHL15, KLHL28, KPNA1, KPNA4, KPNA5, LAMP1, LANCL1, LASP1, LBR, LCOR, LEPROT, LPIN1, LRBA, LRIG1, LSM3, LUC7L3, MACF1, MAP1B, MAP2K4, MAP2K5, MAP3K1, MAP4K4, MAPK1IP1L, MAPRE1, MARCKS, MAT2A, MBNL1, MCFD2, MCL1, MED4, MEF2C, MEIS1, MEIS2, MEMO1, MET, MSMO1, MYL12A, MYNN, MYO6, N4BP1, N4BP2L1, NAA50, NAPEPLD, NCBP1, NCK1, NCKAP1, NCOA1, NCOA2, NCOA3, NCOA6, NDFIP2, NEK6, NEK7, NFATC3, NHLRC2, NISCH, NLK, NNT, NR6A1, NUAK1, NUCKS1, NUDT21, NUDT3, NUFIP2, NUP133, NUP50, OPA1, ORMDL1, OSBPL8, OTUB1, OXCT1, PABIR2, PAFAH1B2, PAK2, PAK3, PALLD, PALS1, PANK3, PAXBP1, PBRM1, PCDH7, PCF11, PCNP, PDE7A, PDIA6, PDK4, PDLIM5, PDPK1, PEG10, PHF10, PIP4K2B, PIP5K1A, PJA2, PKIA, PKP4, PLCB4, PLEKHF2, PNRC2, PPIF, PPIG, PPM1K, PPP1CB, PPP1R12A, PRDX4, PRKAA1, PRR14L, PSD3, PSEN1, PSME3, PTAR1, PTBP3, PTP4A2, PTPN4, PUM1, PUM2, QKI, RAB11FIP2, RAD21, RASSF2, RBM12B, RBM26, RC3H2, RCBTB1, RCHY1, REEP1, RFX7, RGS5, RHOBTB3, RMND5A, RNF138, RNF38, RSF1, RTF1, RUFY2, RYBP, S100PBP, SAFB, SATB1, SATB2, SBNO1, SCAF4, SEC23A, SEC23IP, SEC24A, SEL1L, SEMA6D, SERBP1, SESN2, SGK1, SIX4, SLC1A1, SLC25A24, SLC25A36, SLC25A4, SLC30A1, SLC38A2, SLC39A10, SLC4A7, SLC7A1, SLC7A6OS, SLTM, SMAD2, SMAD5, SMS, SNAP23, SNRK, SOD2, SPCS3, SPOPL, STK38L, STT3B, STX12, STX17, STXBP6, SUCO, SYNJ1, TBC1D15, TET2, TGFBR2, TGFBR3, TGIF1, THBS1, TLK1, TM9SF3, TMCC3, TMED10, TMED5, TMEM150C, TMEM181, TMEM245, TMEM38B, TMEM64, TMEM68, TMEM70, TMEM87B, TMOD2, TMTC3, TNPO1, TNRC6B, TNRC6C, TOP2B, TOPORS, TPM1, TRIB1, TRIM2, TSC22D1, TSNAX, TTC3, TTC33, TXNRD1, UBE2D1, UBE2D3, UBE2K, UBE2R2, UBE2Z, UCHL5, UHMK1, USP37, USP53, UTRN, VAPA, VCAN, VLDLR, VPS29, VRK3, VTI1B, WASF2, WBP2, WDR3, WDR33, WDR35, WNK1, WSB1, WTAP, XIAP, XPO1, XRCC5, YIPF4, ZBTB1, ZBTB18, ZBTB25, ZBTB34, ZBTB41, ZC3HAV1, ZC3HC1, ZCCHC2, ZDHHC2, ZFYVE16, ZKSCAN1, ZMYM2, ZNF189, ZNF292, ZYG11B

Column: 12711_2021_632_MOESM11_ESM.xlsx-TableS10_GM-Unnamed_20
Genes (706): ABAT, ACAP2, ACAT2, ACBD3, ACBD5, ACOX1, ACP2, ACSL4, ACTR1A, ACTR2, ADAMTS1, AFF4, AGO1, AGO2, AGPS, AIMP1, AK3, AKAP10, AKAP9, AKTIP, ALDH2, AMD1, AMOTL2, ANKLE2, ANKRA2, ANKRD13A, ANKRD49, AP1G1, AP3B1, APPBP2, APPL1, AR, ARHGAP18, ARHGAP30, ARID4A, ARID4B, ARID5B, ARL6IP5, ARMCX3, ARPC5, ARRDC4, ASAP2, ASB7, ASH1L, ASXL2, ATF2, ATG12, ATG5, ATL2, ATL3, ATP11B, ATP13A3, ATP1A1, ATP2A2, ATP6AP2, ATP6V0A2, ATP6V1A, ATP6V1C1, ATP9B, ATRX, AVEN, AVL9, AZIN1, B3GALNT1, BAZ2A, BAZ2B, BCAP29, BCL7A, BCLAF1, BDP1, BECN1, BIRC6, BLOC1S6, BMPR2, BNIP2, BNIP3L, BRD3, BRWD1, BTBD7, BTRC, C11orf58, C21orf91, C3orf38, C5orf15, C5orf24, CALM1, CAMK2D, CANX, CAP2, CAPN7, CAPZA1, CASP3, CBFB, CCDC117, CCDC186, CCDC25, CCDC6, CCDC71L, CCDC97, CCNG1, CCNT1, CCNT2, CCNY, CCT4, CCT8, CD164, CD2AP, CDC27, CDC37L1, CDKN1B, CECR2, CELF2, CEP120, CEP135, CEP43, CERS5, CFDP1, CFL2, CHD1, CHD7, CHD9, CHIC1, CHML, CHMP1A, CHMP2B, CHMP4B, CHORDC1, CLCN3, CLNS1A, CNIH1, COBLL1, COL12A1, COL1A2, CPD, CPEB2, CPEB4, CPOX, CPSF6, CRTAP, CSDE1, CSE1L, CSNK1A1, CSNK1G1, CSTF2T, CTDSPL2, CTSC, CUL2, CUL3, CUL5, CXADR, CYB561, DCAF12, DCP1A, DCP2, DDIT4, DDX17, DDX21, DDX3X, DDX5, DENND1B, DENND4A, DENND4C, DENND5B, DESI2, DGKZ, DHX15, DHX36, DHX40, DICER1, DIDO1, DLG5, DLGAP4, DMXL2, DNAJB4, DNAJC13, DNAJC3, DNMT3A, DONSON, DPY19L3, DRG1, DSCC1, DYNC1LI2, DYRK2, E2F3, EDC3, EDEM3, EEA1, EED, EFCAB14, EFR3A, EHF, EIF1AX, EIF3A, ELL, ELL2, ELOVL5, EMC4, EML4, ENPP4, EOGT, EP300, EPAS1, EPB41L2, ESYT2, ETV1, ETV3, EXOC2, EXOC4, EXOC5, FAF2, FAM13A, FAM168B, FAM199X, FAM8A1, FAM91A1, FBXL20, FBXO21, FBXO22, FBXO5, FBXW7, FCHSD2, FEM1C, FNDC3A, FOXJ3, FRMD6, FRS2, FRZB, FUBP3, FUCA1, FXR1, FYCO1, FYRD1, FZD6, GAB1, GALNT1, GALNT2, GALNT7, GARRE1, GEMIN6, GFM1, GIGYF2, GLCCI1, GLS, GMEB2, GNAI2, GNAQ, GNPDA1, GOLGA1, GRB10, GTF2E2, GTF3C4, GXYLT1, H6PD, HBS1L, HCFC2, HDIP1, HIPK1, HIPK3, HNRNPA0, HNRNPU, HSD17B12, HSPA4, HSPA5, HTATSF1, HYCC1, HYOU1, IBA57, IBTK, IDI1, IFFO2, IKZF2, INIP, INSIG1, INTS2, IPO7, IRS2, ITGA8, ITGAV, ITPK1, ITSN2, IVNS1ABP, JADE3, JAK1, JDP2, JOSD1, KBTBD6, KCTD20, KDM3A, KDM5B, KHNYN, KIAA0930, KIF1B, KIF2A, KIF5B, KITLG, KLF10, KLF11, KLF13, KLF3, KLF9, KLHDC10, KLHL15, KLHL18, KLHL20, KLHL28, KMT2C, KMT2E, KPNA1, KPNA2, KPNA6, KSR1, LAMA4, LAMP2, LARP4, LATS1, LCOR, LDHA, LDLR, LGALSL, LGR4, LHFPL2, LIFR, LIMA1, LIN7C, LPGAT1, LRCH3, LRP11, LRRC58, LRRC8C, LYPLA1, LYRM7, MAF, MAFG, MAN1A2, MAP3K1, MAP3K7, MAPK6, MAPK8, MAPRE1, MARCKS, MAT2A, MBNL2, MCF2L, MCL1, MED6, MEF2D, MEX3B, MFAP3L, MFSD6, MIDEAS, MIMS2, MLLT10, MNT, MRPS5, MSH2, MSL2, MTDH, MTF2, MTMR12, MXD1, MYO1B, MYO5A, MYO6, MYSM1, NAA50, NAP1L1, NAPG, NBR1, NCBP1, NCKAP1, NCOA2, NCOA3, NCOR2, NDEL1, NDUFS5, NEDD4, NEDD4L, NFATC2IP, NFATC3, NFIB, NFIC, NFYB, NHLRC2, NIPSNAP3A, NLK, NMD3, NOL11, NOTCH2, NOVA1, NR3C1, NRBP1, NT5DC3, NUCKS1, NUFIP2, OGFRL1, ORC2, OTUD4, OTUD6B, P4HA1, PAAF1, PAFAH1B2, PAIP2, PAN3, PANK1, PANK3, PAPOLA, PAQR3, PAWR, PCF11, PCGF3, PDCL, PDE7A, PDE8A, PDK4, PDP2, PDS5A, PDZD8, PEG10, PER2, PFN2, PGM1, PHACTR2, PHC3, PHF3, PHLDB2, PHTF2, PICALM, PIGA, PIK3CA, PIP4K2A, PIP4K2B, PJA2, PLBD2, PLCB4, PLEKHA8, PLEKHB2, PLXNC1, PM20D2, PMPCB, POGZ, POLK, POLR1F, POLR2B, POLR3D, PPARGC1A, PPHLN1, PPP1CC, PPP2R1B, PPP2R2A, PPP3CB, PPP4R2, PPP6C, PPP6R3, PRDX4, PREPL, PRKAA1, PRKAB2, PRKAR1A, PRP4K, PRPF40A, PRPF6, PRR14L, PRRX1, PSMD1, PSMD7, PSME3, PSME4, PTGFRN, PTP4A1, PTPN11, PTPN13, PTPN3, PUM1, PUM2, PWWP2A, PXK, QKI, R3HDM1, RAB11A, RAB1A, RAB23, RAB31, RAB32, RAB3GAP1, RAB7A, RAB8B, RALGPS2, RAN, RANBP10, RANBP2, RAP2C, RAPGEF2, RASA1, RASA2, RASSF8, RB1, RBM12B, RBM26, RBPJ, RC3H2, RCOR3, REEP1, REEP3, RER1, RFX7, RHOB, RIC1, RICTOR, RIMOC1, RINT1, RIOK3, RMND5A, RNF103, RNF138, RNF139, RNF144B, RNF2, RNF217, RNF220, RNF44, RORA, RPL37A, RPN2, RPS6KA3, RPS6KC1, RRAGD, RRM2B, RRP1B, RSF1, RTCB, RUNX1, S100PBP, SAE1, SAMD4A, SAMD8, SBK1, SBNO1, SCAMP1, SCML2, SCYL3, SDCBP, SEC22C, SEC23A, SEC24A, SENP2, SENP5, SERINC3, SESN1, SESTD1, SETD2, SETD7, SF3B1, SGK3, SH2B3, SIAH2, SKIC3, SKIL, SKP2, SLC12A6, SLC25A36, SLC26A11, SLC38A2, SLC39A10, SLC4A7, SLC7A2, SMAD2, SMARCA5, SMARCAD1, SMC6, SMIM14, SMU1, SNTB2, SNX10, SNX16, SOCS6, SOD2, SP3, SPAG9, SPCS3, SPEN, SRSF4, SRSF6, SRSF7, STAG2, STAM2, STARD3, STAU1, STK17B, STK38L, STK39, STX7, STYX, SUCO, SUV39H2, SUZ12, SYNCRIP, SYNRG, SYPL1, TAOK1, TBC1D10B, TCERG1, TEAD1, TET2, TGFBR3, TIMP3, TLK2, TM2D2, TM2D3, TM9SF3, TMA16, TMCC1, TMED2, TMED7, TMEM131, TMEM170A, TMEM181, TMEM184C, TMEM59, TMEM87A, TMEM87B, TMF1, TNPO1, TNPO2, TNPO3, TNRC6B, TNRC6C, TOR1AIP2, TP53INP1, TPRG1L, TRA2A, TRAPPC11, TRIM11, TRIM33, TRIM37, TRIM44, TRNT1, TSC22D1, TSN, TSPAN3, TTC3, TUSC3, TWF1, TYW5, UBA3, UBE2D1, UBE2D2, UBE2D3, UBE2K, UBE2R2, UBE2W, UBE2Z, UBN1, UHMK1, UPF1, USP3, USP37, USP48, VCPIP1, VCPKMT, VLDLR, VOPP1, VPS37A, WAC, WASL, WDR36, WDR75, WDR76, WDR82, WSB2, WWTR1, XBP1, XIAP, XPO1, XPO7, XRN1, YAF2, YBX3, YES1, YTHDF2, YTHDF3, YWHAZ, ZBTB11, ZBTB18, ZBTB25, ZBTB34, ZBTB41, ZC3H12C, ZC3HC1, ZCCHC14, ZCCHC2, ZFAND5, ZFC3H1, ZFP36L2, ZHX1, ZKSCAN1, ZMYND11, ZNF146, ZNF507, ZNF518A, ZNF521, ZNF664, ZNF770, ZNF800, ZNHIT6, ZRANB2, ZYG11B

Column: 12711_2021_632_MOESM11_ESM.xlsx-TableS10_GM-Unnamed_29
Genes (88): ACSL4, ADAM12, ADCY6, AGO1, AKAP10, AKT2, AMMECR1L, ANKRD52, ARFGEF2, ARHGAP1, ARHGDIA, ATP13A3, ATP6V1H, C11orf68, CC2D1B, CD47, CDK16, CDS2, CHD1, CMTM4, CNOT6, COL12A1, CTSB, DDX17, DENND4B, DMWD, E2F3, EEF1D, ENTPD6, FAM76A, FBXO5, FLOT2, FMR1, FOSL2, GALNT7, GNS, HK1, ILF3, IRF2BP2, KIF2A, LCOR, LMNB2, MAPT, MEX3C, MGRN1, MIER1, MTA2, MTMR9, MXD4, MYADM, MYO19, NFE2L1, NFKBIA, NID1, NISCH, PACS1, PANK2, PARVA, PDGFRA, PDGFRB, PEA15, PEG10, POLR3E, PPP1CA, PSME3, RAB11FIP2, RBM12B, RBM14, RCAN1, RFX3, SERPINE1, SNX17, SOAT1, STK38L, STX12, THBS1, TMEM245, TMLHE, TNPO1, TRIM41, UBIAD1, USP8, VCL, WASF2, WDFY1, XBP1, XPO4, YY1

Column: 12711_2021_632_MOESM11_ESM.xlsx-TableS10_GM-Unnamed_38
Genes (317): ABCB7, ACBD3, ACBD5, ACVR1, ADAT1, ADAT2, ADCY9, AGFG1, AGO1, ANKRD12, ANKRD13C, ANKRD52, ARF4, ARHGAP1, ARHGAP12, ARID4B, ARID5B, ARL6IP1, ASAP1, ATG4D, ATP11A, ATP2A2, BAZ2A, BMPR2, BTBD10, BTBD3, BTBD7, BTF3L4, CANX, CAPRIN1, CAV2, CBFB, CBX5, CCDC126, CCNG1, CD2AP, CDC50A, CDK19, CDK6, CDKN1A, CDV3, CEP120, CEP68, CHCHD3, CHD9, CHTOP, CLCN5, CLIC4, CLIP1, CLN6, CLTC, CMTR2, CNIH1, CNOT6, CNOT7, COL6A3, COPZ1, CPEB4, CSF1, CUL3, CXCL12, CYLD, DAAM1, DCBLD2, DCP2, DDR1, DDX17, DDX6, DENND4A, DLG1, DOCK9, DPP8, DYNC1LI2, DYNLL2, EGFR, EGLN3, ELL, ENDOD1, EOGT, EPC1, EPS15, ERMP1, ERP44, EXOC5, FASTK, FBXO28, FOSL2, FRMD6, FXR1, FYCO1, FZD6, GADD45A, GADD45B, GBE1, GCC2, GMFB, GNPNAT1, GOLT1B, GRB10, GTF2H1, HCFC2, HECA, HIPK3, HOXA3, HOXA5, HPRT1, HSPA8, IKZF2, IL6ST, INO80, INSIG1, IRF1, ITGA6, ITGB1, ITPK1, JADE1, JARID2, KCTD20, KDM2A, KDM5B, KLF13, KLF3, KLHL15, KLHL20, KMT2C, KMT2E, KPNA1, LAPTM4A, LARP4, LBR, LCOR, LDHA, LDLR, LGALSL, LIPA, LMTK2, LONRF1, LONRF3, LPGAT1, LRIG1, M6PR, MACF1, MAP3K14, MAPRE3, MAT2B, MAVS, MBD2, MBNL1, MDFIC, MDM4, MEIS1, MEOX2, MET, MFSD6, MID1IP1, MIER1, MLLT10, MLLT6, MMGT1, MMRN1, MSMO1, MTMR10, MTMR12, MTMR9, NAA30, NAA50, NDEL1, NFIB, NFYA, NPTN, NRBF2, NREP, NUCKS1, NUDT3, NUFIP2, OTUD3, OTUD4, PAFAH1B1, PHAF1, PHAX, PHC3, PHF3, PIGA, PIKFYVE, PLEKHF2, POLRMT, PPP1R15B, PPP2R5E, PRKAA1, PRKD3, PRNP, PSAP, PTGES3, PTP4A1, PTP4A2, PTPN4, PXDN, PXK, QKI, RAB14, RAB34, RAB3GAP2, RALGAPA2, RALY, RAP2C, RBBP5, RBBP8, RBM25, RBM8A, RBMS2, RC3H2, REST, RFX7, RIC8B, RLIM, RNF26, RNF34, RNF38, RPS6KA5, RRAGD, SAMD8, SAR1B, SASH1, SATB2, SBF2, SCML2, SCO1, SECISBP2L, SERINC3, SERPINE2, SERTAD2, SESN2, SESTD1, SIX4, SLC16A7, SLC25A12, SLC38A2, SLC44A1, SLC4A7, SLMAP, SMAD5, SNAP47, SNIP1, SNX2, SOCS6, SON, SPATA2, SPEN, SPOPL, SRPK1, SRSF7, STAT3, STX6, SUGT1, SYNCRIP, SZRD1, TAF4, TAF5L, TARDBP, TBC1D10B, TERF2, TEX2, TGFBR2, TGFBR3, THOP1, THRA, TMEM170A, TMEM245, TMEM87B, TMOD3, TNFRSF1B, TNPO1, TNRC6B, TNRC6C, TNS1, TOM1L2, TOR1AIP2, TP53INP1, TRIB1, TRIM37, TRIP4, TSC1, TSC22D1, TSHZ1, TSPAN18, TTC3, TTC39C, TWF1, TXNIP, UBAP2L, UBC, UBE2D3, UBE2K, UBE2W, UBE3B, UBE4B, ULK2, USP33, USP47, VCF1, VCPKMT, VGLL4, VPS13D, VPS37A, WASL, WDR1, WDR33, WDR36, WDR47, ZBTB18, ZBTB35, ZBTB47, ZCCHC14, ZDHHC7, ZFC3H1, ZMAT3, ZNF800

Column: 12711_2021_632_MOESM11_ESM.xlsx-TableS10_GM-Unnamed_47
Genes (71): ACVR1B, AKT3, ANKRD52, ARFGAP3, ARHGDIA, ARPC2, BSDC1, CALR, CC2D1B, CD276, CELF1, CFLAR, CHLSN, COPS7B, CRAT, CSNK1D, CUEDC2, EFTUD2, EIF4EBP2, ELAVL1, EMC10, FBLN5, FLNA, FNDC3A, FSTL1, GBF1, GPI, HDAC3, HMGCS1, HNRNPA2B1, HNRNPU, IBA57, INSIG1, KIF5A, KLHDC10, MAZ, MRPS9, MRTO4, NAA50, NCLN, NDEL1, NPM1, NREP, NUP214, PABPN1, PAFAH1B1, PCMTD1, PER1, POFUT1, PPIL2, PPP1CC, PRDM2, PTPRF, RAF1, RBM25, RBM26, RMND5A, SF3A3, SH3PXD2A, SIK3, SLC39A1, TAOK2, TEAD2, TRIM11, UBE2O, UBE2Z, UBXN4, VCL, XPNPEP3, ZNF512B, ZZEF1

Column: 12711_2021_632_MOESM11_ESM.xlsx-TableS10_GM-Unnamed_56
Genes (93): ADAM10, ADCY9, AP3B1, ARPC2, ARPC5L, ASPH, ATP13A3, ATP1B1, ATRN, ATXN10, CASP7, CCDC71L, CCT2, CCT4, CELF1, CUX1, CYTH1, DENND2C, DTNA, DYM, EIF4A2, ERC1, FERRY3, FUBP1, GLYR1, GOLM1, GOLT1B, HEATR1, HIF1AN, HNRNPR, INTS10, IPO7, IRS2, ITM2A, KDM5B, LBR, LCOR, LEPROT, LPGAT1, LRRC8C, MAP1B, MDM4, MED13L, MYL12A, NAMPT, NDRG1, NME1, NSMAF, NT5C3A, PCGF5, PCNP, PDE7A, PRDM2, PTGES3, QKI, RANBP2, RCBTB1, RIC8B, RIMOC1, RMND5A, ROCK1, RRN3, SECISBP2L, SHC1, SLC25A13, SLC35E2B, SLC7A7, SMNDC1, SPARC, SPATA2, SPCS3, SREK1IP1, STK38, SUDS3, TEAD1, TGFBR3, THBS1, TMEM127, TMEM138, TMEM181, TP53INP1, TPM1, TSN, UBR5, UHMK1, USP28, VAPA, VCL, VGLL4, ZEB2, ZKSCAN1, ZMYM2, ZNF12

Column: 12711_2021_632_MOESM11_ESM.xlsx-TableS10_GM-Unnamed_65
Genes (72): ANKRD27, ARMC8, ARVCF, ASB1, CELF1, CELSR2, CLSTN1, CNST, COL1A1, CTNND1, DDX5, DMWD, DUSP14, EEF1D, EXOC7, EXT1, EZR, FRMD4A, GNB1L, HDGF, HECTD4, HMGB2, HNRNPA1, HNRNPU, HNRNPUL1, IFT54, INSIG1, IRAK1, KIF5A, LSM14B, MACF1, MAP2K4, MBD3, MICAL2, MNT, NCOA3, NDE1, NFXL1, NUFIP2, PHACTR2, PIP4K2B, PKDCC, PM20D2, PPFIBP2, PRR14L, PUS7, RNF4, RPTOR, SAMD4A, SCAMP2, SH2B1, SIGMAR1, SLC39A14, SNRNP70, SPRYD4, SUCLG1, TAOK2, TEAD1, TGM2, TOR1AIP2, TPM4, TRA2B, TRPC4AP, TUBB, TUBB6, TXLNA, UPF1, UQCC1, USP25, VEGFA, VEZF1, ZBTB34

Column: 12711_2021_632_MOESM11_ESM.xlsx-TableS10_GM-Unnamed_74; 12711_2021_632_MOESM11_ESM.xlsx-TableS10_LIVER-Unnamed_74
Genes (8): CCDC93, CSTF2T, DENND6A, DUSP1, LMNA, NID1, PLEKHB2, ZFP36L2

Column: 12711_2021_632_MOESM11_ESM.xlsx-TableS10_GM-Unnamed_83
Genes (138): ABAT, ACACA, ADAM10, ADARB1, AGO1, AMBRA1, AMOTL2, ARHGAP12, ARHGAP26, ARID5B, ARL2BP, ARL8B, ATL3, ATRX, BMF, BUB3, C3orf38, C6orf120, CACUL1, CALD1, CAND1, CCDC117, CCDC50, CELF1, CLCN4, COPS3, CRKL, CSNK1G3, CTSD, CUL4A, CUX1, CXCL12, DCBLD2, DCP2, DMXL2, DYM, DYRK1A, E2F3, EIF5B, ENAH, ENTPD7, FARP1, FBXO5, FKBP15, FSCN1, FSTL1, GALNT10, GFM1, GFPT1, GLS, GNAI1, HIPK3, HNRNPU, HSPG2, IGF1R, IPO9, JADE2, JADE3, KANSL3, KBTBD6, KCTD20, KSR1, LMNB2, LPGAT1, MAGI1, MAP7D1, MAPK1, MAPT, MBP, MET, MIER1, MKRN1, MSH2, MTDH, MTMR3, N4BP1, NFATC3, NFRKB, NR3C1, NUFIP2, OXCT1, PAPOLA, PARP1, PEX2, PIGT, PIK3R1, PLEKHA3, PPM1L, PRDX4, PREB, PRMT5, PRRC2B, PTPN1, RAB10, RAB18, RAB22A, RAD21, RAPGEF5, RBM14, RBM26, RNF139, RORA, RPN2, RRP1B, SCAMP2, SEC61A1, SENP5, SERTAD2, SLC25A36, SLC7A5, SMG5, SOX6, SPATA2, SPTAN1, SQSTM1, SRBD1, SRSF10, SRSF4, SSR1, STEAP4, SUCO, TAOK1, TCF12, TIPRL, TMEM214, TMEM59, TMEM97, TWSG1, USP22, VEZF1, VPS25, VPS35, XPR1, YTHDF1, ZFP36L2, ZKSCAN1, ZNF507, ZNF512B

Column: 12711_2021_632_MOESM11_ESM.xlsx-TableS10_GM-Unnamed_92
Genes (142): ACSL3, ADCY9, AGO2, AMOTL1, AMOTL2, ANKRD52, ARF6, ARHGEF3, ARID4A, ARL5A, ASH1L, ASPH, ATP11B, BAP1, BRMS1L, CAB39, CAMSAP2, CCDC127, CDK16, CDK2, CFL2, CITED2, CNEP1R1, CNIH4, CNOT4, CNOT6, CPD, CPEB4, CRK, CRKL, CSNK2A2, CTDSPL2, EIF4E2, EPS8, ERC1, ERGIC2, EVI5, FBXO22, FBXW7, FEZ2, FNBP4, FRS2, FSD1L, FSTL1, FXR1, GMFB, HIPK1, HIPK3, HNRNPH1, HNRNPU, HSPA9, IPO7, ITPR1, JAZF1, KANK2, KDSR, KLF4, KRAS, LMAN1, MAP4K5, MAPRE1, MCFD2, MED1, MEX3C, MKLN1, MPRIP, NCOA3, NCOR2, NDFIP2, NFIA, NIN, NKTR, NOL4L, NR3C1, NRBP1, PAIP2, PAK2, PAM, PI4K2B, PIP4K2B, PISD, PKIA, PLCG1, PPP1R9B, PTP4A1, PTPN13, PTPN14, PTPN4, QKI, RAC1, RAD21, RAN, RANBP9, RAP1B, RASA2, RASSF8, RBFOX2, RC3H2, RCHY1, RHOA, RNF2, SAMD8, SCARB2, SECISBP2L, SESN1, SH3PXD2A, SHOC2, SLC25A36, SLC35F5, SLC38A2, SMAD2, SMARCAD1, SPIN1, SURF4, SUZ12, SYNCRIP, SYVN1, SZRD1, TAF12, TAF4, TAOK1, TRIM33, TSC22D2, TUBB, TXNDC12, UBE2D1, UBE2K, UBE2W, UBE2Z, UBQLN1, UHMK1, VAPA, VBP1, VEZF1, VLDLR, WDR82, WWC3, XIAP, ZBTB34, ZBTB35, ZCCHC14, ZNF638
